Paper: PMC11718062
Source: Rummagene, which extracts columns of genes from supplementary tables. Genes are given as human symbols even where the study used another organism, and not in the table's order.

Column: 41598_2025_85515_MOESM1_ESM.docx-0-Symbol
Genes (94): ACO2, ADAD1, AFF4, ALDH1A1, APC2, ARID1B, ARL8A, ATP6AP2, C1QBP, CD164L2, CD2AP, CD46, CD63, CDK11B, CDKN2AIP, CHMP2B, CLMN, CPO, DAZAP1, DNTTIP1, DPP4, DYNC2H1, EDDM3B, FBLN1, FOLR2, GET3, GINM1, GLYR1, GPC1, GPC6, GPRC5B, GRB2, GRHL2, HACL2, HCK, HSD3B1, IL1RAP, KAT2A, KIAA1217, KIF23, LGALS3BP, LIMA1, LPCAT1, LRRC26, MED16, MMP7, MON2, MPHOSPH10, MTCH1, MTHFR, MYCBP, NFIA, OXCT1, PBRM1, PDCD10, PDILT, PLCB1, PODXL, POLR2B, POLR2G, PROS1, PUS7, RABEP1, RBFA, RBM25, RBM47, RNF7, RPL7, RPLP0, RPS5, RUNX1, S100A6, SERBP1, SERPINA5, SERPINE2, SERPINF1, SMCP, SMDT1, SORT1, SQOR, SRC, STAG2, TLCD3A, TMEM134, TMEM247, TMEM59, TOM1L1, TOP2A, TRAPPC10, UAP1L1, UTP4, VPS4B, XPC, ZFP64
